Paper: PMC12892910
Source: Rummagene, which extracts columns of genes from supplementary tables. Genes are given as human symbols even where the study used another organism, and not in the table's order.

Column: jciinsight-11-194290-s128.pdf-4-PVRL4
Genes (26): LGALS9, CD226, TIGIT, CD96, PDCD1, ITGAX, CTLA4, CD274, HAVCR2, CD4, CD19, ITGAM, LGALS3, FAP, PVR, KRT19, LAG3, NCAM1, COL1A1, ACTA2, CD8A, CD14, CD3E, FCGR3A, EPCAM, PTPRC

Column: jciinsight-11-194290-s128.pdf-6-Marker
Genes (8): GATA3, CD96, CD8A, PTPRC, FOXP3, CD4, CD226, TIGIT
